Paper: PMC11221213
Source: Rummagene, which extracts columns of genes from supplementary tables. Genes are given as human symbols even where the study used another organism, and not in the table's order.

Column: fmed-10-1159586.nxml-Table_1-Gene
Genes (6): ANK2, GPD1L, MYH11, TTN, CACNA1C, FHL2
